Source: Rummagene, which extracts columns of genes from supplementary tables. Genes are given as human symbols even where the study used another organism, and not in the table's order.

Genes (29): WNT7A, PLCG2, CD86, PYCARD, IL1B, NCKAP1L, HLA-DRB1, CD74, ANXA1, IL12B, F2RL1, HLA-E, PTPRC, CCL19, CARD11, IHH, KIT, IL18, SOX4, RIPK2, TGFB1, BMP4, SYK, EDN1, HLA-G, CD80, HAVCR2, WNT3A, CCL5
Column: Data_Sheet_1.pdf-14-Gene

Genes (29): SNCA, GPR68, RBP4, TYROBP, FYN, GPR183, CLEC7A, IRF4, LILRB2, NF1, NAGLU, KITLG, GRP, HLA-F, INS, PTAFR, FGB, F2, EPO, CCL2, B2M, STXBP1, ZBTB16, VAV1, CD1D, GHRL, IL2RG, WNT10B, CFTR
Column: Data_Sheet_1.pdf-14-Gene_1

Genes (29): EBI3, GATA2, GAL, RPH3AL, OPRM1, ITPKB, NPY, LRP5, TESPA1, SOX11, MAPK1, RAG1, PLCB1, TICAM2, PIK3CG, ACTL6A, CD160, CITED2, STXBP3, ITGAM, CD38, PELI1, BMP7, CBFB, CD36, C3, SPHK2, IL1A, HLA-DRA
Column: Data_Sheet_1.pdf-14-Gene_2

Genes (29): CCR1, IL12A, CRHBP, PLA2G5, PTGER4, TNIP2, VAMP8, SLAMF6, CPLX2, SRF, HLA-DPB1, SOD1, PTCH1, TBX3, BBS4, TLR6, BAIAP3, OPRK1, MBL2, NRP1, TLR7, AIF1, KCNQ1, ADCYAP1, NTSR1, CYP26B1, CRH, FCRL3, CD70
Column: Data_Sheet_1.pdf-14-Gene_3

Genes (29): PSMD9, SYT2, PAX2, RPH3A, CD84, MTOR, NCK2, CADPS2, FGL2, TLR1, SKI, EOMES, APLNR, OSR1, CEBPA, C5AR1, TNFRSF4, PDE5A, SYT12, PIK3R1, GNAI2, FCN3, SPINK1, HLA-DPA1, NOS2, CHGA, LAPTM5, HIPK2, CPLX1
Column: Data_Sheet_1.pdf-14-Gene_4

Genes (705): AMDHD1, CST6, ARPP21, SKIC2, TEF, OLFM4, CLVS1, CBY2, SULT1A2, TTLL5, UPK3A, MRAP2, CDH6, GPRC5C, ZSCAN5B, CFAP46, VAX1, VWA3A, ZNF726, TRIM43B, GARIN2, ZNF611, NXF2, ANKRD31, TMEM51, SYT6, KCND2, FBRSL1, DIP2A, OBSCN, DUS2, FHIP1A, PPP1R37, LXN, PGF, C3orf38, F10, TRIM29, C2CD2, RPRD2, IMPA2, DACH1, DUSP8, ZBTB10, AUNIP, TSPAN19, DTL, EIF2B3, OR1N2, METTL21C, TAF2, TP53I13, RAMP3, MUC7, KRT33B, LRP5, PLK3, P2RY14, LBH, LAMP5, CPXM2, POLB, WDR82, HGF, IKBKE, EXPH5, ALDH1A1, F2RL1, PKNOX1, PDE8B, DPYS, KCND3, FBXO11, ODAPH, ZNF845, ODF1, ADAM10, UBFD1, RASSF7, SLC39A2, FOSL1, SLC25A3, OSBPL3, DNAJC1, CRYBG3, ERC2, UBAP2L, LONRF2, DNAH11, AUTS2, LRRC4C, GTSE1, ZNF662, GH2, B3GLCT, CCDC158, MST1R, TLL1, PCSK6, TM9SF4, NPL, INPP4B, CHST12, OR13C3, ENGASE, SDHAF4, TK1, RIMS1, CARNMT1, NDNF, MAN2A1, HUS1, DAPP1, SEMA3E, NPFFR2, TEKT1, C7orf57, EFHC2, SECTM1, PAPPA, AVPR1A, FRY, CLEC17A, GARNL3, SAMD11, SLC26A8, SH3GL2, KCNJ5, ADGRF4, TMEM97, SLC6A9, PRPH, RCN1, TMEM217, FAM163A, ABCG5, KIAA1217, CLHC1, EBF3, F2, FLNC, ARHGAP29, MEIS2, NGB, SLC68A1, ADAMTS9, PRRT2, CLEC2L, TMEM191C, SPDEF, SULF1, ACBD7, GJD4, VHLL, KIF18A, P2RY2, CARD11, CREB3L3, MAB21L1, ULK1, HBE1, TSHR, MELTF, NEK11, SYNPO2, IL12A, PLK5, GPR26, TBX20, CABIN1, AGAP2, PAX2, RNF38, GATA2, NR2F2, IKBKG, TC2N, TNIP2, FAM81B, TWF2, STRN4, CCZ1B, ADCY4, MET, SPR, IQGAP3, FCRL1, KCTD8, CCAR2, BSN, TCN2, TRIM43, VSTM1, MAFF, CD38, GREB1L, AKAP13, SMN2, GPR139, EIF3H, FRAT2, ZNF138, THBD, GSR, TPH2, SIRT5, DBX2, MGAT4C, DPP6, KLK8, CDPF1, MAD2L2, FAM153A, MOB3B, GPR174, DDX20, ANGPT1, CPLX2, MGRN1, ABCA13, SLC35F2, POTEB, ROR2, RERG, HSPB3, SLC60A1, NLGN4Y, UPK1B, DKK2, KRT86, CD6, FAM3B, COL20A1, VWCE, GFAP, PCSK9, P2RY8, NTF3, TAFA4, FBXO2, PI16, YDJC, GPX3, SHCBP1L, TMEM196, OVOL2, MPPED1, NALF2, TRIM72, TMEM26, KL, ADGB, BMP8B, OR56A1, PANK3, KRT31, TCF7, H2AC16, COL5A1, SCGB3A1, LMF1, TBX3, KY, ROBO4, ASB2, FGFBP2, SERPINA5, LAD1, FAM216B, HRH3, OSTN, RPH3AL, CNIH3, CYP26B1, ZIC1, CAVIN3, TRPM1, OR5H6, AIRE, SOCS7, ATP6V1G2, SPMIP5, ARHGEF16, PROCA1, LCP2, CSAG2, POTEE, CHGB, ENTREP2, HAPLN3, MIS18A, MCTP2, HSPB8, FOXD4, ZNF749, KRTAP4-8, FGD1, DHRS7C, CIMIP1, PDLIM7, SIAE, GALP, ADCYAP1, ZMIZ2, VSTM4, PIK3CG, KRT26, FABP6, PHLDB2, GAL, NR2F1, USP14, SAMD14, OR2T10, FAT2, CFTR, EOMES, CFAP92, GBP2, ZNF219, ZBTB42, INS, TRAFD1, ADAMTSL2, KIFC3, TP53I3, GCSAML, GATB, OTUD1, TCERG1L, HBM, SPIDR, SPANXN3, ARL9, BDKRB2, CHAMP1, RHAG, HMMR, MBOAT1, NMRK2, FYN, L3HYPDH, NANOS2, PRRX1, HOXD3, ANKRD22, SPATA45, ZNF578, KRT1, KCNRG, HORMAD1, MMP14, CASP12, FLVCR2, SRF, CTXN3, CEACAM16, ADAD1, PIP4K2B, LYSET, IL32, SVOPL, NF1, DOCK6, ZNF827, GRIA4, GXYLT2, VPS13A, KRT9, LINGO4, ZNF71, DRC9, PLGLB2, CACNA1F, H1-5, VHL, FBXO41, PRSS12, OPA3, PLBD1, MARVELD1, LRP2, TSPAN8, USP46, CHRNB3, MNT, RBP5, GLDC, NIPAL4, RECQL5, BMX, PPFIA4, MRPS10, TRIM11, PRCD, ZNF100, MATN2, IL1A, DCHS2, S1PR2, PRR12, TAF6, IQSEC2, PRMT2IP, ZNF699, ATP2C1, PPM1D, TEX30, KCNK1, SLC35F1, ZNF717, HPSE2, TMC2, TMEM254, CATSPERZ, ZBTB18, PRSS27, RASSF3, ACKR1, BCORL1, DAPK2, OR8B3, NEDD4L, SLC17A7, CYP26A1, DNMT3A, CERKL, LINGO3, RASSF5, MTOR, DSP, YBX2, MTTP, ELK4, TMEM8B, AGO4, BDKRB1, HACD2, CD58, NPTX1, GALNT1, RBP1, CLCN4, GNAZ, ZNF479, C5orf24, RHCG, SEMA5A, CDH15, CD164, LHFPL4, CLIC6, PDCD1LG2, GABRA6, MICAL2, ARHGAP42, MGP, CYLC1, SCUBE1, CCNB2, GJD2, ADAMTS2, NRK, ASB16, EPHB3, TBC1D9, ATP6V1C2, RTN4R, SIK2, TLE1, ITGA4, SYN3, TECTA, CNTNAP3, PTPRH, IQCF1, LRRC43, TNK1, GORAB, TSPAN2, GRK5, ZNF429, FGF22, PRR15, CDH22, PCDHGA8, JPH4, EPHA4, BMP3, DLGAP5, MYLK3, ACTC1, RHOV, CTSH, FOXD4L3, IL31RA, CDHR1, GSTO1, GALNT13, SDK1, IL1R2, DPEP2, SLC6A16, SLC25A10, CCDC88B, USHBP1, AMBRA1, MTHFD2L, CNGA3, SLC22A9, FBXO17, LCN8, SPATA17, PATJ, PLOD2, PLCH1, SLC36A3, NXPE2, CDK11B, ARHGAP22, DPF3, DNHD1, PAX8, SKI, CACTIN, LPL, EFCAB6, RUNX1T1, CD44, TMT1B, POU3F1, GPD2, WNT10A, ZNF677, TTBK1, ZNF676, LGR5, ZNF583, PCSK7, AEBP1, PDZK1IP1, MEGF6, BRI3BP, FOXD2, FAM13A, TSKU, CDH13, GBX2, TM6SF1, APLNR, LYZ, GPR101, RHPN2, PHKA1, RNF32, RIOX2, ZNF471, PSG2, PDZRN4, ZNF600, IBSP, FERMT1, LIPH, SHANK3, SYT10, CFAP77, ISCU, CCDC80, SEMA3C, NRP1, ZNF766, PLEKHH2, CDHR2, PPEF1, KRT33A, FOXF2, POTEC, SKAP1, PCDHGA6, TEX26, GBP5, THOC3, CBLN2, KRT74, CFAP210, COL22A1, KYNU, RXFP1, TEX47, BEGAIN, GCNT2, CAMK4, KCNF1, CELF1, JMJD7-PLA2G4B, UBXN11, RTP1, LGALS1, AMELX, SGPP1, ITGA8, CRHBP, KLHL34, THEM5, PAPOLB, NECTIN3, STAC, C1orf105, PRSS2, MAN1B1, NXPH2, PSG3, GSTZ1, C14orf132, SNAP47, FAM47B, LAIR2, SIX3, POU3F3, LHX6, BMP7, LMTK3, MAP2K6, ADAMTSL1, CALY, KIF20B, NAT2, TNNT2, PRDM8, FHAD1, GALNT16, SMCO1, SLC35E1, TPGS1, HSD17B11, CCL2, RNF141, SLC25A53, RGPD1, SLC35F4, URGCP, RPL34, PLCXD3, ARHGAP25, VGLL3, GRB2, LAMC3, MSC, CRYBB1, RIPK1, B3GALT2, FXYD5, ATP2C2, MXRA5, ZNF646, TXNRD1, MAPK6, ASPM, RHEX, WDR97, RS1, CYP27C1, ZNF804B, IQCJ, ZNF675, TNC, NOG, CCDC120, WNT7A, ZDHHC18, CCL5, RIT2, ITGA2, TRIO, ABHD12B, COL27A1, CCND1, TFE3, KIAA0513, AMBP, ZBTB8A, SRSF4, ATP7B, KRTAP5-5, DGAT2, SH3RF2, PRKAB2, CA8, H2AC1, CCRL2, HOXC11, MYO9A, GALNT18, DIO3, TMEM44, ARB2A, PRSS3, BMAL2, HMSD, TACR3, CCKAR, CLSPN, TRIM55, CLEC18B, SYNM
Column: Table_1.xlsx-Sheet1-Ab; Table_2.xlsx-Ab_gene_set_-Annotation-MyList

Genes (614): CXADR, VSNL1, TUBA3C, OSBPL1A, SOWAHB, CCDC77, FBXL15, ZNF311, TPST2, AOAH, DPH6, TICRR, SBF2, GALR1, ZNF449, MMP3, LYNX1, LCN15, DIMT1, SLC22A14, ZNF883, POTEC, IGSF21, ZBTB7C, FXYD2, RPP30, SGPP1, TRIM71, TGFBRAP1, LRRC9, SHLD1, RAB23, NTHL1, HACD2, BCL2L2, APLF, HIVEP1, ELMO3, SLC30A9, H2AC11, UFM1, LCE5A, RASSF5, VWA3B, TOX2, INSYN1, HEY2, RPUSD1, CHST11, CALHM1, E2F1, LRRC75B, PDE4C, SERPIND1, ACKR1, GJD2, H2BC26, MYO5B, PCDHGA3, SHF, SNX19, LGALS13, MARF1, STAT4, TAPBP, LRP11, FAT4, TMBIM6, ADPRHL1, MRM2, DERL1, KLHL13, GPC3, PRSS12, ZNF516, SPATA17, CACNG8, DENND2C, DGKH, C1orf52, KLHL17, ALS2CL, DMGDH, ENOX2, TBC1D32, KCNJ1, C1QL4, APPL2, ATP2C1, HDLBP, CLEC2L, POTEB, SMARCD1, FBLN7, TCF7L2, CLU, CREM, PELI2, BMP2K, CPNE3, MCL1, CD99L2, ROR2, PRSS16, KCNC3, FGF18, RDH13, TMEM43, NUAK1, CASP6, ITIH2, ANKRD34C, TPK1, LINGO3, CD8B, MAPK13, ASPM, CORO6, ARID4A, ZNF576, PPM1N, MRPS10, NGF, OR2T10, DBH, HPGD, AP5S1, PEG10, NCK2, RFC5, ZNF358, SLC46A2, YIPF4, UBE2E1, H2BC3, PDE3A, SKP1, L3HYPDH, CFAP73, ADIPOR1, DNAH9, TDRD5, DNAJC12, SELENOH, ZNF418, SCAI, VBP1, NBN, UNC5A, GPD2, ZBTB16, ROCK1, CEP89, ARHGAP24, EXOC1, SZRD1, LRCH2, UBXN10, SHD, KY, ETV6, GEN1, HAPLN4, C1orf226, CHI3L2, CENPU, S100A10, ILRUN, COL1A2, GPX3, PHKA1, ASB2, ELFN1, TMED5, IFI27L1, ARHGEF5, NDUFA12, OSBPL5, SLC10A7, CDH2, SYNPO2, RTP1, SIRAL1, POU6F2, OVCH1, MLF1, GPR153, ZNF254, CDC7, MTMR12, LRRC61, SPDEF, SLC25A3, SLC2A4, NID1, GPX1, LXN, FBXO3, ARHGAP18, F8, AKAP14, ANKRD45, PLXDC2, GALNT9, HSDL1, SERGEF, TRPC4, MTOR, FBXW7, MANEAL, SLC25A45, MC4R, LCTL, KCNE4, PALMD, TMEM272, INSYN2A, CFAP144, GRXCR1, PCSK1N, RRAGB, MGAT2, FAM117A, KCNC2, ALDH1A3, GPATCH3, NOS2, CES5A, TDRD9, NECTIN1, SLC50A1, PDZK1IP1, ZNF556, HSPB8, CALR, H2AC13, DNAJB4, SRSF10, HES6, LGALS16, ARPC5, PICK1, FUCA2, ZNF653, MUCL1, LONP1, CPNE9, LGALS1, TPBG, CBLN2, DSP, MFGE8, COL5A2, THSD1, AUTS2, RAI14, AP3M1, RANBP17, ABCB8, BEND5, USP37, PPP1R8, PM20D2, PROCA1, MPPED1, AMZ1, UBE2H, POLB, MAMLD1, PCOLCE2, UBL4A, ADAMTS2, ZBTB10, ZWILCH, TM6SF1, PNLDC1, PATJ, TESPA1, DDX60L, TAFA4, CFAP45, ATP13A2, SEC14L5, ZBBX, PTGER4, NAMPT, C6orf118, PDYN, HSPA5, PKNOX2, RBP1, AQP3, SLC5A4, TENT5A, INKA1, CAVIN3, TXNRD1, CNPY1, OTOGL, WDR24, SOHLH1, ZKSCAN5, CACNA1E, DGAT1, CASK, MCOLN1, CCDC85C, FOLR1, ZFAND6, SMIM11, BAG3, OPHN1, TRIM34, CHCHD3, SFT2D2, EDC3, CEPT1, GRHL2, ATR, SLC25A21, NGB, ELAVL4, PGGT1B, SLC29A1, FAM241A, ASGR2, OCM2, PKIA, CRH, RHPN2, SPATA31H1, P4HA1, TBL1Y, SLITRK5, TSPAN3, SATB1, KLHL6, FAM162B, ALDOC, CCL19, DNAJC3, NAGPA, TWF2, MAPK1, CNOT1, TBL1X, CDC42EP3, IFT74, H2AC17, PHF14, NPAS1, HAGHL, EML4, PLS1, MATN2, CFAP54, SYTL1, ACTR3, LYZ, ROS1, NRSN1, PYGO1, SNTB1, HYKK, RAB3B, CMKLR1, SPTSSB, RABGAP1L, GSTO1, CDC37, RGS8, SIK2, CFAP61, LIMK2, MAP4K2, DNAH12, TAL2, GPR26, ANP32D, CTSW, MATK, TNNT2, GMPPA, CACNA1I, EPCAM, TMEM74, UST, MANEA, TXK, ORAI2, CTXN3, DENND2D, MKX, PHEX, FBXO15, IGFBPL1, TRAF3, ADAMTS16, STAM2, BBS4, NR2F2, CHRNA2, PKNOX1, NUPR1, GAGE12J, HSPA12B, SLA, CREB3L3, AK9, CDH20, KMO, CATSPERT, ATP7B, HR, SPTBN5, ZNF600, SINHCAF, EVL, PHLDA2, LYSET, PDGFRL, SGTB, PCSK1, USP14, TMEM97, LEPR, TMTC1, HTR1F, MAML3, PCARE, NPEPPS, CCDC90B, AGO2, KRR1, GNAL, RBBP9, GLOD4, ADCYAP1, RHBDL1, OPN3, MGLL, C10orf105, CITED2, PIK3C2A, BTF3L4, SPAG4, KCNIP3, NUTF2, SAMD3, BAIAP2L2, GSTZ1, NUCB2, MTHFS, PBX4, SEL1L2, PABIR2, NMU, GMDS, KL, SMIM43, PAH, ZMYM3, KCNS1, TEX15, CAPRIN2, ABHD8, ZNF471, STAC, TCERG1L, GPR137B, ANKRD24, LIG3, HBZ, DIRAS2, ZNF699, ALB, WWTR1, TPM1, APTX, STC1, DDI2, ZNF768, EGLN3, SS18, RPH3AL, CSTPP1, FOXP4, CPVL, GPRIN3, SPA17, DBNDD1, TRIM61, WARS2, PPP2R5B, RAB8B, NTRK2, SLC35F1, MMP23B, OVOL2, CDT1, RNF40, CIMIP2C, ERICH1, CHGA, CTDSPL, GRIN2D, PLXDC1, FEZF1, RPN2, TMEM167B, PCBD2, ATP11C, SLC45A4, CDKL1, NXPH2, PABPN1, WDHD1, KANK3, PRMT7, MARCHF7, RNF212, LRPPRC, PDE5A, POLR3G, LPIN1, PIK3R1, ZNF613, ZNF599, IMPG2, LY6D, H2AC20, CNGB3, TEX29, ACVR1, GSTA3, GULP1, MPPE1, IFT20, MISO1, CCM2, CDIP1, CALN1, PKDCC, OTUD1, KCTD7, DKK1, IQGAP3, TXLNA, CARNMT1, AK7, NLGN4X, FBP1, NTN4, NIBAN1, WDR1, CFAP95, AGAP2, RARB, METTL21C, IL13RA2, PLA2G2C, ASF1A, TEX30, SLX4IP, ERCC8, EPHB6, CFLAR, KLHL1, DCLK3, AP4S1, RNF123, RALGPS2, HECW1, NUDT21, SPMIP4, AQP5, SLC68A1, MAP4, SCN7A, NCALD, KDSR, PTCHD4, CHIT1, MAPK4, RNF150, NDUFB8, LHX6, GDF9, ASGR1, SLC6A13, HAPLN3, KLHL14, CHRNA3, CFAP68, HACL1, SEC23IP, DNAH11, ZNF518B, GREB1L, NRP2, ELP4, PDE8B, DSEL, PPP1R42, SPHK2, GRIA1, GPR52, PLEK, SKIDA1, EPHX4, MAST4, PROC, OSBPL7, IKZF5
Column: Table_1.xlsx-Sheet1-Tau; Table_2.xlsx-Tau_gene_set_-Annotation-MyList

Genes (1843): LRMDA, AKNAD1, MAPK7, ZBBX, VAT1, DUOXA1, AFM, NSMCE4A, IFI16, TCP10L, OR52J3, DENND6B, ZNF646, NAGLU, INTS4, C12orf76, TIPE2, TBPL2, B3GNT5, DRGX, SEPTIN1, FXYD3, SYT12, ALDH1A3, SKIDA1, SAMD9L, GABRR1, KCNJ14, GABRA5, TFG, ZNF575, DOCK8, TOP2A, LOXL1, OR2T8, ACOT12, MYBPHL, GRAMD1B, ACO1, PCSK5, RIMKLA, RPS4X, SPATA13, RNF7, SLC9B1, CYP2D7, CLEC18A, CPLX1, P2RY13, TNIP2, PLEKHG4B, AMH, OARD1, CDH3, AAK1, DNAJC1, TRAM1L1, GAS2L2, MYH3, SLC44A4, MESP1, ALG5, HLA-E, BRWD1, SPATA1, CD36, IZUMO2, MUC17, MC4R, MKX, TBC1D32, HOXC11, NREP, ARHGAP15, HNRNPUL2, ZNF285, PLA2G5, ERAP2, ERG28, PIGA, PBX4, SLC71A1, CLTCL1, SLA, RAD17, ELF4, SLC25A28, NR2C2AP, SHISAL2A, CAV2, AOAH, WFIKKN2, AK8, ARHGAP4, CYTL1, FARSB, OTOR, CD44, CCDC184, PLXDC2, FOLR2, REEP2, GLDC, NKG7, CRYZ, ZMYND10, TMED10, TXNL4A, UFC1, EPB41L3, FAHD2A, EPHA8, KLK10, NIPAL2, CDK14, TAF4B, TLR6, MCM6, HUNK, OR8B4, HAO2, APOL6, FAT4, OR8H3, OR2A5, C6orf52, GPR68, KRTAP1-1, KLK5, IFT27, PUM3, BTNL9, KIAA1328, KIF22, JDP2, GLT8D1, LHFPL2, PLET1, GAGE10, ANPEP, SATB1, ZNF385B, OR5AC2, FSHB, AGA, NFIC, GPR88, REG1B, THAP6, PDCD4, STC1, NIPSNAP3A, APAF1, NLRP14, SNRPC, GPR6, SCIN, WDR13, OR10A7, CCT8, FDXR, LYVE1, ZNF572, NPC2, BEX2, FUT4, NUP88, TMEM170A, ZNF691, F9, SOWAHC, STIM1, ATP5MC1, CXADR, HTR3D, ABTB3, APOBEC3H, MGLL, MAP2K1, RBP4, KRT72, CD74, H2BC12, SGSH, PPP1R1A, SIPA1L3, PMVK, TRIM34, TSPAN2, CD33, SLC22A25, HBQ1, TTC9, RASL12, MPHOSPH10, METTL5, FOXO3, CETN1, SUMF1, DEFB124, IL1RAP, MICU3, BMX, RNF149, OR5T1, ARFIP1, PDZRN4, HLA-DPB1, HAPLN4, FRMD3, INTU, LMAN2L, OR1L4, NMRK2, MELK, USP53, PLIN2, CASP1, PTPRC, DLEC1, CFAP97, GPR22, LRRTM2, SLX9, CNGB3, NUDT18, TYW5, CCDC13, RNASEH2A, BMP2K, RAB3B, TOX3, LRRC56, CCDC85C, EMX1, GJC3, DNAI4, LAPTM5, CNMD, RARS2, KATNA1, ZMAT1, TPPP3, IFIT1B, CCS, RCN2, SPIN4, TPM2, RGS18, PTCHD3, ESRRG, RNASEH2C, PROK1, OTOP1, ST8SIA4, BSPRY, MFGE8, OR1B1, C10orf88, IL1B, NOXRED1, PRAMEF18, GALNT15, TDRD12, YIPF7, PHOSPHO1, HESX1, NT5C3A, SVIL, CCDC92, ZSCAN18, DNAH2, SLC7A7, TFCP2L1, PATE4, S100A4, SLC17A1, GOLM1, C7orf57, CKLF, ULK4, NEFH, FIGLA, TMEM120A, CELF2, TMA7, IRF4, RASAL1, PTGES, GRID2, KRTAP26-1, BTD, GNB4, MMP13, ITPR2, HCFC2, KCNMB4, CCDC167, STXBP1, OR4D1, XPO6, DZIP3, RPLP2, EBI3, PHLDA2, FAAH, HTRA2, LSM4, HLA-DRA, HERC5, TEX35, MYH7, IL34, OR52E4, STK32C, AFG2B, KCNS1, RBPMS, HLA-DPA1, OR5P2, HGSNAT, LCE3C, B3GLCT, DMRT3, LRP1B, DCST1, PLAAT4, DNAH14, ACTR10, SCN2B, POLR3GL, PEG10, DSEL, CABYR, SLC25A31, STYX, TAF10, MEIOB, PSG2, CFAP54, CPAMD8, PI4K2B, CRHBP, MICAL2, SOWAHD, RIPOR2, ZC3HAV1, LDB2, TMEM17, ZNF683, PABPC1L, GFRA2, BCL11A, SPICE1, EPHB6, PEA15, ZNF613, RPL12, CDX2, UBQLN4, KCNH1, CAMTA2, ANGPTL1, SIX3, STING1, DACH2, RALB, WLS, KLHL41, TREML4, RPL38, RNF181, OR52B4, CLCNKB, MYO3B, LRRC71, CPVL, ZXDA, PTCH1, MTARC2, PRPH, ST6GALNAC2, XRCC2, AIM2, OR1L3, HTR7, TPI1, COL1A1, LY86, FANCL, VN1R5, OR6N1, UBE2A, OPRK1, HCN1, GPR160, CADPS2, FBXL13, MYDGF, FABP2, ZBTB7A, COP1, TMEM263, RCCD1, MS4A4A, CFAP58, DERL2, FDFT1, SARNP, NELFE, CFAP100, CDC45, MYL6, CACNG4, IFI44, MRPL12, STXBP3, C1RL, OR6C3, TTN, SYK, FGF5, GYS1, LRRC14, SMAD2, PBK, SIVA1, ATP2B3, BACH1, AIFM2, DUSP29, PRRC1, RS1, UBA7, PLEK, UROS, DOK1, LAT2, LGI1, TUBB, PEX5L, LHX4, C19orf38, KITLG, P2RY12, FAM135B, TCAP, CD80, ASPNAT, FAM13A, PYGL, PLA1A, CAP1, BPY2, SSBP1, TSBP1, S100A10, MS4A15, COXFA4L3, SAYSD1, BRINP3, MBD2, CPED1, COG6, IL36A, TCEAL4, NNMT, FNDC3B, MC2R, CLDN7, ZBTB16, CYTIP, SCN7A, IL31, CDK4, CATSPERE, SNAPC1, VIPAS39, MOV10, PLA2G2A, TP53INP1, TFAP2A, H2AC19, DLGAP5, SDK2, DRD5, ANKLE2, COPE, OLAH, NCK2, IFI30, TMEM270, ADGRE1, CCDC15, MANBA, LRRC27, OR8K3, C5AR1, ASZ1, CHI3L1, GARIN5B, ADAP2, IGFBP5, HLA-DQA2, FGD6, EPGN, MNX1, PSENEN, BPI, LRPAP1, IFI27L2, UBL5, FNDC11, P2RY8, PSORS1C1, FAM241A, LYNX1, ARSH, UFL1, LTBP4, DONSON, TXNDC11, DCT, PTAFR, PM20D1, EFNB3, PDGFC, FCHSD1, PARVG, MGAT2, DRAXIN, YPEL1, IGSF6, ANGPTL6, PLEKHA4, CHN2, PPP1R13L, ZNF365, MSC, HSBP1, HNRNPC, ANXA1, UGT2B7, SEL1L2, WDR6, MPV17L2, TG, MS4A13, OLFML3, SCFD1, PELI1, SLC16A5, SCRT1, MCMBP, SMYD2, TMEM42, DNAJC5G, PSTPIP1, NAPA, PKD1L1, CIP2A, OR2K2, ZNF449, SYNPR, ZWINT, SNCA, ADAM12, ANO2, SEC61B, PLCD3, SMARCE1, ARMC10, CABCOCO1, PIK3AP1, CKMT1B, RIPK2, ME3, VAMP1, SLC5A9, MAGED4B, MBOAT2, GRP, MYOC, MAP3K7CL, RAB44, C2CD4C, MYCL, GRAPL, GLT8D2, MILR1, HTR3A, MANF, BCHE, CASK, CLVS2, ABCG4, PLCG2, LRRC1, FMO2, PSMB7, TESMIN, SMG8, PLXDC1, COX6A2, C11orf71, ZAN, ASCC3, KLHL13, NCAM2, NLRC4, CACNG7, PSD4, RFXANK, RNF113B, GCSAML, ZDHHC15, TATDN3, TELO2, PLCB1, KRT12, NOP10, DDX10, HINT2, NTSR1, GJB5, CD1D, SPTSSB, CCND1, UBR7, BEND5, ILRUN, SEMA4A, LILRB2, LIG1, PSMD10, ZPLD1, DNALI1, MYRFL, SNX7, CCR5, RNASET2, MUC16, KNL1, ENTPD1, PIAS3, PYCARD, ICE1, PCDH12, NDUFB6, OR2A4, CD99L2, TMEM117, ABCC4, ARHGAP22, ESYT1, ZNF831, ME1, PRUNE2, MIPEP, SUGT1, WDFY4, EPN3, GXYLT2, TMSB10, SSBP2, OR8G5, GCSAM, CMSS1, TAF13, SOAT2, OR2D3, TMEM179B, RBMX, LRRC7, FAM111B, TAF1A, STUM, WDR59, COMTD1, C9orf57, SCN9A, DENND2A, CCSER1, EXOSC8, STAG3, ZNF26, FUT1, TM2D3, ROCK1, SLC2A13, SLC15A3, ID4, ANKRD62, GNG2, SPATS1, CPLANE2, HLA-DRB5, RGS22, CCDC33, CIMIP2C, CCNH, TTC39C, TMEM87A, IDI1, DUS4L, WNT3A, SLC4A8, RAB1A, COA8, SCPEP1, ATP4A, LPAR6, UAP1, MAST3, MIGA2, RPL35, ZCCHC18, C9, PHF11, ARMH1, ARHGAP24, SULT4A1, IQCF5, GIMAP2, SNRPD3, DIRAS3, VSIG4, HCST, DYNC2LI1, KCNQ1, OR6Y1, ARL16, RPL4, CRYBA2, NPB, ECHDC3, FGL2, DNAH12, PELI3, RAB23, C15orf62, CHUK, ASIC2, BPIFB4, TPX2, VWA5A, ZFHX3, NUFIP2, POT1, SRSF10, FOXF2, KCNMB1, OR10R2, PHPT1, SMAD9, ZFP92, MAGEH1, NPS, DBX2, SMAD1, GPR55, KCNA3, DYNLT2B, HSP90B1, ACP1, FYB1, ADH7, PIRT, ATAT1, KLRC3, F10, KCNA5, IL3RA, FUCA2, DNAJC25-GNG10, RAD54B, RTBDN, FAM76A, ZNF18, ABCC2, BCL7C, RAE1, OR1L8, EDN1, COL8A1, PSMD9, MSTN, CFAP251, ERBIN, FKBP14, HLA-C, SCN8A, MCOLN2, DLL3, FBLN7, TRIM40, DEFB113, ADGRB3, CEBPA, LCP1, HSF2BP, DDN, MYADM, SORBS2, PDCL2, PTGER3, GTSE1, CYP4F22, PTPRN, TRIM22, IL13RA2, LST1, CAPN11, SWSAP1, BRSK1, UBQLN2, KCNA10, LUZP2, TOPORS, NXPH4, OR2T2, GLT6D1, DNAJC12, FNDC8, C1QA, PCSK9, GPR183, UQCC6, WNT10B, PDE5A, MARCHF1, CS, H2AC1, ACBD6, PAFAH1B3, RP2, LIAT1, OSTC, CCKAR, RSF1, TMBIM4, H2AC7, ATOX1, MYL12B, OR2G2, DNAH5, ATF7IP2, CASP6, IL12B, PPP2R3C, MEIS2, OR10X1, GPRIN3, BCL2A1, CENPK, TCEANC, DISP2, MYH15, PRAMEF7, P2RY2, LAMTOR1, FANCE, ITFG1, OR51F1, LIMK2, CD70, RTP4, APBB1IP, RTN2, MAST4, HES2, SEZ6, H4C4, SMARCA1, OPN5, ADGRG3, STRAP, SYT2, HDAC2, C3orf18, SACK1D, KIF18A, FNDC3A, CBY3, ELMO3, ZC3H7B, KCNA4, YWHAZ, RNF208, MACROD2, REM1, ONECUT3, LGALS9C, HOXA13, LILRA1, GSKIP, SH3BGR, HLA-B, TYROBP, OR1M1, ZNF354A, DENND11, GASK1A, CD151, RHOXF2B, WIPF3, PECAM1, VEZT, RBM3, KCNC4, FLT3, DPYSL5, MYH2, EID2B, FLI1, ARL10, FCRL3, COL2A1, DPP6, ST8SIA5, PCDH11Y, GARNL3, RBP3, MAPK4, SHCBP1L, SPINT4, KRT4, DENND2D, TMEM209, BTG3, ARMCX5, ISYNA1, S100PBP, GPR174, OSR1, GTF2H5, OR2T5, CEP83, NOS2, CHIT1, CCL19, KRTAP3-3, CDH22, SCN3A, OR1A1, SH3BP1, TASL, PSMB2, PARPBP, ADCK2, SCAPER, PGLYRP3, SAMD9, N4BP2L2, MANEA, NSFL1C, PTGER4, LRRK1, CD86, PABIR3, ZNF91, HSD17B10, ANKEF1, CENPVL1, CYP3A5, CA5B, ARHGEF3, SPECC1, PLCZ1, PLCXD1, SULT1C2, TMEM43, ZSCAN4, MINAR1, CYP2D6, BEND6, ZFHX2, MARCHF3, MYH4, MMAA, C1orf226, KCNK13, CMC4, AARD, HFE, C4A, PAXX, ZNF750, ICAM1, WDR49, EIF4A1, MTHFS, PHF1, UGDH, REN, ASPDH, ANGPT1, GARIN6, ARMC2, RGS9, USP45, EBP, ECM1, PPP1R42, HNRNPR, MORN1, UCHL1, NPEPL1, CD163, NXPE1, FCGR2A, CLEC9A, C1GALT1C1, S100Z, OGN, LCMT1, PAFAH2, PEX19, OTULINL, TMEM18, CFI, PAGE2, MMP27, KLHL1, MED24, SPRING1, ARHGAP26, HKDC1, NEFL, CKS1B, SLC35G4, MS4A6A, SUSD3, TP53I11, LIMK1, REC8, EIF3M, RPH3A, CFAP68, USP9X, ZNF438, PSMB1, L3MBTL1, LYZL6, LCN15, STARD6, RAB3D, RNF157, TRIB3, CREM, CER1, CEP128, PKM, TTBK2, ESCO2, MS4A8, SRBD1, CBR3, ABI3BP, TEX13A, ADAMTS20, NUDT8, RAG1, CCL2, TNNI2, RCBTB2, OFD1, SHF, RGS10, CIMIP6, ACTL6A, FAM47B, PIGN, HYI, PCBD1, ALOX5AP, ODF1, BARX2, SERPINA1, NOVA2, FGB, STIM2, GOLT1A, LAIR1, DOK5, NUDT2, PAOX, RASGRF1, GPRC5A, PIGM, MARCHF6, GIMAP8, TFE3, SERPINA12, RSPH1, MRPL3, SOX4, TBC1D26, PAX7, KIRREL2, GK2, CLUL1, RILPL1, SAXO5, HES4, WWTR1, SH3TC1, SCNM1, TCEA3, TGFB1, DHRS12, IGSF1, FBXO15, CHRNA3, MGAT4B, IL2RG, LRCH2, IHH, TSGA10, DNAAF10, CSTL1, EML6, MNDA, CLCA4, SQLE, AIF1, PSTPIP2, RNF32, DHX58, DDAH2, PCDH10, HMGB4, SLC35B1, STK32B, LIN7B, SYT6, TRIM24, TESPA1, GPR87, H1-5, RPL27A, FCN3, AQP3, ITGAM, SPTSSA, YWHAQ, SCN1B, RRAS2, CPNE7, AQP11, OR5B3, SCUBE2, OR52E6, MFNG, GLCE, DPYD, CHID1, BMP15, CD63, STK38, RAP2A, COPZ1, HAUS1, HIPK2, MYO1F, TRAF3IP3, SNX21, LILRA5, TNIK, TKFC, RAB40AL, RHO, TMEM234, SFN, OPN3, OR51A2, SEC22B, SLC2A2, MEOX1, ASPHD2, PLEKHG5, HEYL, SLC66A3, TENT5A, FGFRL1, PSG11, MYCT1, SMCO1, RFC3, FOCAD, KLK11, TRPM1, SPACA7, MSR1, CYTH4, AMTN, PROS1, BCS1L, ZWILCH, MITD1, TRIM27, BAZ1A, OPN4, NAGPA, TIGD6, C8orf34, GP2, CIITA, KRR1, CNGA2, FST, FAM110B, MS4A12, APOBEC3C, EIF3C, OR51F2, CFAP90, FAM177A1, ZNF385D, KLHL35, CEP55, SPA17, HDGF, FIP1L1, HOXB3, CSNK2B, GNAI2, TH, DNAL4, F2, CTSO, PKD1L2, SERPINB1, FOXD2, BORCS7, FKBP1A, GPR148, SPATA33, IL18, PPP1R18, SPIN2B, CD160, NCMAP, VPS13B, CPNE2, POLR1F, SLC36A1, HR, TRIM6, PLA2G12A, GGT1, LSM7, SLC30A10, SAPCD1, SCCPDH, CAB39, PMAIP1, ZNF518A, CD69, SLAMF6, PLCB2, SLC19A1, NABP1, SPMIP4, ANO5, GMFG, FABP6, PLXND1, SEC14L2, DPYSL3, INMT, FAM117A, IDI2, WDR86, ANGPTL3, HEPACAM2, ALKAL2, NPY1R, CERS2, MS4A7, IFT25, OR51A4, PSG6, PTPN14, PDE2A, LBX1, HLA-DOA, PCED1B, ROBO1, GHRL, CD68, TRAPPC2L, MRGPRX1, PPM1N, E2F5, LSM3, AADAT, NECAB2, NPY, OXR1, POLE4, FAM114A1, PHOX2A, APOBEC1, SPACA4, SMIM14, OVOL3, ADIG, NPNT, MAL2, TKTL2, CRNKL1, CFLAR, OR13C9, DOK3, HACD4, PNLDC1, HCN4, SCML2, CDC16, PSD2, ALCAM, STX1B, SEC61A1, DHRS9, CCDC28A, PPHLN1, PSG1, ZNF217, LRRC61, TLR1, CCR1, DRG2, SRD5A3, VAMP8, TINCR, PRMT6, TSSK4, BTN1A1, COX8C, FSHR, LILRB3, LIN52, HERC4, ADAMTS9, ZPBP, PRMT2IP, PACRG, ADGRL3, MS4A10, BRMS1L, DHRS2, HACD1, SPRYD4, IMPG2, TMSB15B, TOX2, SSR4, GPR15, VN1R4, RNASE6, TEX9, RBFA, FZR1, DARS1, MAGEA1, INA, FBP1, FOXD4, TIGD1, FAU, FCHSD2, SUMO2, CLEC7A, NAGK, FGFBP1, MARCO, FPR1, RILPL2, PHF13, SLC28A2, HCAR1, ALDOC, DOCK11, CARD11, PRR27, NXT1, GNAT2, ERI2, VAV1, FBLN5, TMC1, S100G, TCTN1, EGFL6, BRSK2, TNFRSF4, ADAMTS5, NIBAN1, SLC39A2, CDH4, ARHGAP33, CPA1, ISOC1, ECEL1, PIGQ, CIPC, HMGCR, OR4F6, CCN2, HEBP1, RPL39L, CTBS, SPATA31H1, KLK3, SULF1, SPATA4, ANG, RBM8A, ECSCR, PHYH, TBC1D30, FBXO47, TMEFF2, LRRC36, ZNF764, ARL5C, DPPA4, LY6D, TSG101, UCK1, COX7B2, FNBP1L, COCH, COL6A1, TMEM215, RHOC, ITLN1, CRADD, RPS6, LHX5, TMEM185B, PPM1M, CREG1, MBL2, GARIN1B, ECHDC1, ANKRD9, DEGS1, OR2AG1, SIX2, KCNAB2, FAM229B, GNB2, PRDX4, PTBP3, NUDT16L1, TMEM220, CCT5, CCL5, NEFM, INSL3, CX3CR1, DDX5, DGAT2, SPRR1B, CMA1, ALB, KLHDC8B, ACSM3, DNAJC2, XKR4, CBFB, RHBDD2, NAV3, NRK, RPS20, SAMD5, APOM, C8orf58, CSAD, BCAS2, STOML3, FUCA1, OR6C4, FAM184A, RHAG, NXN, COL1A2, TBX22, ASPG, PFDN5, IL13RA1, AKAIN1, DYNC2I2, ZBTB7C, PCDH18, DOLK, KCNK12, CYSLTR1, HLA-G, PIWIL4, DISC1, SIGLEC6, DIXDC1, IGSF22, GALNT12, ZNF280C, EIF3CL, OGDHL, ZCCHC12, MMD, ANO4, SOX11, HSPB6, PARP14, WDR54, A1BG, CYP4F12, ZNF213, OR5K3, HLA-F, NNAT, UROC1, PLEKHH2, OR2B3, C1QC, GPR162, ITPKB, ARAP1, SPINK1, ZNF678, MARK1, RNF148, HLA-DRB1, MAF, KIT, HLA-DMA, AGR2, ALG8, ERMARD, TTC32, ACTL7B, STEAP4, ZDHHC3, ZUP1, SAXO4, LRRIQ1, SOD1, IMPACT, FAM170A, ANK1, LMO7, PAEP, SHC1, CHST1, ZNF480, LY6H, IFT22, OR52N5, DIRAS1, HSPA6, CC2D2A, SERPINB8, CCDC39, LMO3, TBX20, SLC25A14, PEX10, SLC6A7, NUCB2, PDCD5, DOCK10, PDK3, AHNAK2, VSIG2, KRT1, UCMA, MYL1, MSH5, FCGR1A, DDX25, PCDHB9, CHRNB1, ABCA1, HLA-DRB4, C1orf116, C1orf50, JAML, PAGE1, MSS51, EPO, STAB1, CENPE, CFD, CRMP1, DMRTB1, OR4K14, PIWIL1, FCRL4, SPIB, SLC9A9, ODR4, CARHSP1, CD58, PELI2, GUCY2C, TAAR1, C9orf78, PGLYRP4, CES4A, ITGAX, RNF17, GPR34, MAP7D3, TP53BP1, FAM167B, ASB5, MISO1, ITGB7, OR5H1, SLC27A3, BMP4, EIF4EBP1, HOXB5, GALNT5, IKZF2, CYBB, FIGN, HAVCR2, TBCB, ENOX1, ARB2A, CFAP299, CELSR1, CP, COL5A2, HCLS1, IL10RA, CA5A, PCDHB7, CD5L, RADX, MLNR, ADAM28, CABP1, CBLN4, PKHD1, ZC2HC1B, C3, PBLD, ACYP2, DCLK2, SPHK2, ETV1, CETN2, TMEM107, CXorf51A, SAMD11, TLL2, MIDN, ELL3, TMC2, TBX19, ELP2, TRAF7, TMEM116, WNT8A, MED14, PGM3, KRT74, TMC8, ALPI, DCAF15, BDKRB2, SIGLEC11, BABAM2, LDOC1, CCDC172, IFI27L1, TLR7, TPRX1, CMKLR1, OR11G2, CD226, GFAP, CSE1L, TMPRSS13, SEMA4G, DCLK3, CANX, DPH5, CT47A11, TICAM2, MANEAL, FEV, TRIM38, NSUN6, SMARCD1, CD84, NEUROD2, TMEM202, SLC40A1, OR2S2, SLC20A2, GABRE, ZNF83, G6PC2, HOXA6, FANCF, DTNBP1, KNTC1, SV2C, PPP1R17, TOP1MT, LYZL4, CSRP3, CEACAM6, DUSP4, FAM20A, BPIFC, HADH, DAPL1, PKNOX1, RETNLB, ANKFN1, PRAMEF5, NPBWR2, MUCL1, BAIAP3, SCN1A, CRELD2, FOXA1, ADRA1D, STK24, CD200R1, TIMP2, NKAIN2, CHPF2, GEMIN8, ELAC1, PNMT, ANGPT2, ANKRD44, ANKRD13B, CORO6, ZNF45, CENPQ, FAIM, B2M, PLAAT1, CSMD3, DMRT1, TRAIP, MFHAS1, LRGUK, HK2, TRA2A, COL27A1, MYCN, GDF3, AMELY, SNAI2, ZNF461, PGAP3, MGMT, TAL2, MATN2, BEND2, DRC10, TRMT112, RAB40B, DENND10, GSG1L, AP2A2, ATP11C, MMP7, EBF2, CYB5D2, SEC11C, SLC25A21, ADAMTS6, WRN, PDGFRL, CATSPERT, RPUSD1, SREK1IP1, FOXD4L3, ZSWIM2, H2AC13, SCYL3, NUPR1, INKA1, SPARC, MCUB, CCDC196, AKAP14, ITGB3, ADAMTS16, OR1D5, TUSC3, OPRM1, PKD1L3, PHACTR2, SHD, PANK1, RER1, GABARAP, C1QL4, TRPS1, BIRC3, NCKAP1L, HLA-DQA1, INSYN2A, C6orf58, TAGLN2, INSC, FEM1B, GLB1L, GNG4, LIPF, FNDC5, RASAL3, PABPC1L2A, DNM1, SLC17A8, CRISP1, SLC16A8, STK31, EVI2B, NPHP1, H2AC16, CCDC14, H2AC11, PCOLCE2, TNIP1, ZNF624, KCNIP3, TMEM256, APLNR, C6, OR4C13, ZNHIT1
Column: Table_1.xlsx-Sheet1-AbTau; Table_2.xlsx-Ab_Tau_gene_set_-Annotation-MyList

Paper: PMC11223503 (part 1 of 2)
